Paper: PMC11939338
Gene lists read by software from the paper's tables and supplementary files (Rummagene). Names were converted to human gene symbols, whatever the organism studied; row order is not kept.

Column: animals-15-00823.nxml-Table_2-Genes
Genes (9): AGRP GHRH PAX2 NPY GAPDH GAL SLC6A4 POMC BSX

Column: animals-15-00823.nxml-Table_5-Genes
Genes (9): NMU GHRH AGRP SLC6A4 PAX2 NPY BSX GAL POMC
